Source: Rummagene, which extracts columns of genes from supplementary tables. Genes are given as human symbols even where the study used another organism, and not in the table's order.

Genes (1065): SRSF9 DCK CALU RPL30 FAM120A IMMT RPL12 SLC1A5 RFC2 LUZP1 TPD52L2 CSNK2A2 RAN NPM1 COPA BCAP31 GLUD1 EIF5A KCNAB2 ACTR2 SRSF6 SDC1 KRT2 SSR1 PRMT1 RFC5 CYB5R3 ALYREF PRRC2C RPS12 MRPL33 CALR RAB7A CERS2 KRT1 SPECC1L EIF5B FCHO2 MYO5C SERPING1 KRT9 RPS15A EIF3D EIF4H TRIM21 LDHA PSMD2 SRP72 RPL38 MOV10 CPT1A RPL35 NME2 RRM1 BANF1 PYCR1 HNRNPD MYH14 TUBGCP3 BAG2 PRRC2A GOLIM4 LMO7 EFHD2 BPIFA1 HNRNPAB BUD23 RPL10 DDB1 CAT ATAD3A AHCY ATP5MG C9 MRPL34 RTRAF RPS10 SAP18 YIF1B MYO5A GSDMA VIM RPLP0 RFC1 NOL7 RAB35 GARS1 CLU AP1B1 NOP16 SF3B3 DECR2 RPL14 GM2A PLS3 GNG12 G3BP2 KRT31 UGDH TUBB6 PDZD11 C4A A1BG RRP12 PSIP1 YWHAQ SNRPE DLD ZC3HAV1 SAP30BP HDAC2 MRPL54 PSPC1 CAV2 CSNK1A1 RPS3 PARK7 ANXA1 PSMA4 HSPG2 RAB2A RPS5 YBX3 TECR TMEM33 EIF6 PSMC3 SEC61A1 MAT2A PPP1R12A MYO1E EXOSC7 GRWD1 FAM133A RPL17 RPL32 SEC23A EMG1 MBOAT7 LYZ APOE TMOD3 HNRNPK HMGB1 RPL23 GLRX3 RNH1 GNAS DSTN RPL35A HDGFL2 C8orf33 RPS7 RPL28 AHSG SNRNP27 RBM8A NAPA RAB10 NAP1L1 DIMT1 RER1 GFPT1 MCM5 ATL3 GANAB ITIH2 EIF4A3 RPS6 DSG1 TOP1 SF3B1 PYCR2 DAD1 HBB SCD SEPTIN9 PSMB7 G6PD PKP1 DMBT1 ALDOA FXR1 PRDX4 ZNF207 CS ABCE1 RAB1A ATP5F1B EIF3K RDX DDX46 RPS19 GTF2I SQSTM1 SNRPA MGST3 CALML5 UBASH3A LAMA5 TSPO MARS1 STMN1 FUS RPL6 LRRFIP2 VARS1 RPS24 GPX3 MYH10 FLNB RAC1 CAV1 COXFA4 SRRM1 CKB YWHAE AP2A2 IQSEC2 TUFM ACTR3 C3 KRT81 EIF3I RPL7 BUB3 TRIP13 MRTO4 HNRNPH3 LORICRIN PACSIN3 PWP1 LLPH SNX9 MRPS23 DERPC PALS1 AHNAK RPL26L1 RPS26 DDX21 MDH1 RPS8 DUT RAB13 KIF21A FLG SNRPB CHCHD6 PAWR PPP1CA LGALS7 RPS2 ISOC1 SNRPD2 SUB1 STOM HAT1 EIF4G1 HADHA MFAP1 FGG PSMA5 FABP5 ACP1 PGK1 TXNRD1 RPL37A PPP1R12B SDCBP UQCRQ EEF1B2 MYL12B TALDO1 ZG16B TUBB SF3B2 PSMC2 SSR3 RPL15 BAG3 LIMCH1 UQCR10 APOA1 LRPPRC RPS14 CHMP2A F2 DOCK4 RPL34 CLTA HSP90B1 EHD2 SFN LIMA1 ATP5F1D UQCRC2 G3BP1 HNRNPM DDX5 HSPA8 DLST DAB2 SERPINB12 COX7A2 MTHFD2 H2AZ1 RPL36AL LDHB TSLIG3B PHB2 ARPC1A THEM6 PKM CCT7 RARS1 RBMS3 AGK APTX SEC11A KIF2A FN1 PICALM PDAP1 RPL7L1 S100A11 HNRNPF SRGAP1 SF3A1 KPNB1 RNPS1 SLC35B2 LEMD3 LRCH3 APOC3 TXN KDELR1 SSRP1 CPSF6 SFPQ JPT2 BYSL PA2G4 TPM4 HNRNPA0 EEF2 SORCS2 NDUFB10 CDK1 ADD3 BRD9 ARF5 HLA-A ERP29 MDH2 SLC25A1 PPP2R1A DBT SLIRP NUSAP1 LAMC1 IGF2BP1 MCM4 RPS18 RPL9 MICAL3 NUDC IFITM3 HSPB1 MAP9 CHCHD3 SEC61B CTNND1 NAP1L4 CDSN PFKL CCT4 TUBB4B SURF4 CHSY3 LIN7C POGZ PSMA7 EEF1A1 ARF3 DNAJB6 PABPC1 PRDX1 MKI67 NMNAT1 H2AC4 SRPK1 TRIM28 VTN GDI2 ASPH CANX APRT NFIA RPL11 MYO18A RPS15 MRPS22 HDAC1 ARL1 KRT13 SEC16A SPG11 CAPRIN1 GNB1 TPM1 PDCD10 FLII RPS23 LASP1 SKP1 IARS1 IDH1 ELAVL1 LSM12 STRAP FBL RPL23A ILF3 PHF5A PRPS1L1 PATJ BRI3BP MPRIP PPIA CACYBP SLC16A3 MVP SERPINC1 TSLIG3A FEN1 ANXA5 BST2 CASP14 MAP7 PARP2 CHTOP EZR KPRP C11orf98 H3-7 RHOG SEPTIN6 ZNF223 PRDX3 DYNLRB2 PCNA AZGP1 RPL19 SNX18 PTRHD1 GGCT EIF3B DPM1 CCT3 SRSF5 HNRNPDL APOD NDUFB5 DDOST SRRM2 HSPD1 KIF5B CTTN SLC16A1 MYO6 DAPK3 RPS17 ZNF593 H1-5 YWHAZ F5 GNAI2 COPB2 RPS25 KRT8 RPS20 NUFIP2 AP2M1 KRT5 HSPA9 BTF3 ALDH3A2 KRT73 RPL7A PDCD6IP PURB ELOB SRSF2 DDX39B HNRNPR DDX47 PFN1 HNRNPUL1 ERLIN1 RPS28 RALA VDAC1 RPN2 RPS3A DNAJA2 MTHFD1 ANXA2 RTCB RPL18A JPT1 PHGDH FGA FHL2 NQO1 KRT6A AK1 RANBP1 PRKDC PPP2CB DYNLL2 RPS29 CHAF1B RPL39 ACTC1 PFKM RPL10A PPA1 GFAP RPL21 CAPZA2 HRNR HTRA1 RBM27 S100A16 CSTB XRCC5 KRT17 APOA4 MYO10 PPP1CC EEF1G ATP5ME RBMX2 CSRP1 RPL37 EIF3E ERH DSP CSNK2A1 RPL8 TBC1D2 KRT77 SPTBN2 COTL1 MSH2 VCP VPS26B PIGR ARPC3 GAPDH MAP4 PFDN2 PCMT1 LARP1 RAB34 SLK ABLIM1 EGFR EIF3L NSUN2 EWSR1 PAM16 HNRNPA3 NUDT21 RUVBL1 CLTC ATP5PD RUVBL2 HSD17B10 DARS1 ALPI U2AF2 MYO7B RAI14 ARF6 INF2 ARGLU1 PLXNB2 ALDOC ACTN4 CCDC86 RPLP2 RPL18 RPL29 DEK CTSD MRPL12 XRCC6 MAGT1 DDX17 EIF2S3 PSMB5 CAPZA1 HSP90AA1 NACA PSMA3 DCD CAVIN1 PFKP RPS4X DOCK8 ENO1 FLNA HNRNPC S100A6 PUF60 CYB5R1 TUBA1B BRIX1 KRT7 TMPO CALD1 EPRS1 HADHB IGLL5 SAMM50 THBS1 VCL ERCC4 KRT85 RBBP7 CCT2 NME1 ALB CSE1L ADD1 RFC4 COPE CYC1 ACTL6A NPNT HMGA1 GPRC5A NUCLEOLIN TCOF1 RPS27A MROH8 DHX9 CSTA KRT4 HDGF EBP ORM2 P4HB RPL4 MCRIP2 TNPO1 KHDRBS1 SF3B5 EIF3A HSDL2 DRG1 VAPA CCT6A AP2A1 LUC7L2 FGB FAF1 GPI RPL27A CSNK2B BLVRB PAICS GOT2 SF3A3 EBNA1BP2 RAP1B EEF1A2 SFXN1 SHANK1 TRAM1 MTDH KRT6B FLOT1 PARP1 PDIA4 SF3B6 PAIP1 HSP90AB1 MRPL11 CASC3 ACADVL FBXO30 CIRBP TF FASN PRPF19 EMD PABPC4 DLG1 HNRNPUL2 RBM39 SRSF10 SDHA MT-CO2 ACTR1A VPS13D NPEPPS EEF1D RCC2 LACTB YARS1 SPECC1 LRRFIP1 SNRPF POLB TSR1 LAMB1 RPN1 KRT33B PCBP1 ATXN10 MISP RAB11B RPL24 PRDX6 KRT18 PHB1 EIF2S1 DAP3 POTEF ATXN2L A2M RSL1D1 ETFB LSM14A C4BPA EIF4A1 SMTN SPCS2 ACLY RPL31 SYNPO APOA2 AP2S1 SRSF7 ABCF2 RPL36A DCTN1 ATP5PB CALM3 RPL26 PGAM5 SLC25A11 ACAT1 CHMP4B SVIL AURKAIP1 DDX3X ECH1 VDAC2 PTBP1 RBMX RPL22 PSMD11 H2BC11 CPSF7 ERGIC1 ECM1 THRAP3 PCBP2 CORO1C HP1BP3 ATP5F1C ARF4 SEC22B FTH1 HBA1 BAIAP2L1 TPM2 MYOF CDC42 CCT5 STIP1 MYO5B SRSF3 SSR4 SEPTIN7 IST1 RAB1B CNP AARS1 HP KRT36 JUP LAMB4 PGAM1 YWHAB PSMD14 ARPC5 UBE2NL DNAJA1 LEMD2 NONO FLOT2 MSN CRIP2 ETFA YWHAH HNRNPA2B1 TWF2 DYNC1LI2 TBCA SLC7A5 MTX3 PDIA6 RACK1 SERPINH1 HMGB3 CCT8 GRN ALPP ACOT13 MRPS14 TUBA4A CKAP4 HSPE1 MYO1B ESYT2 SCRIB LIG3 EIF4G2 PPIB SLC3A2 ARPC4 PTGES3 RHEB LMNA ARPC2 S100A9 ITIH4 TMOD1 NOB1 HNRNPH1 CLIC1 YWHAG FARSA S100A8 CRNN DYNLL1 ABCD3 POLR2L IQGAP1 SERPINB3 JCHAIN RFC3 KRT80 KRT19 SYNCRIP DBN1 RPS16 H1-10 PSMA6 BCLAF1 SLC2A1 VPS26A RPL36 OPA1 TMEM192 PLOD1 SERBP1 SPTAN1 FLG2 PTPRF RPS27 RBM3 UBAP2L TPI1 DOCK7 DNAJC9 HBE1 GLG1 S100A13 TRIM29 NOLC1 RPS11 CUL1 FAM184B CBX3 PKP3 IPO5 RPL3 TCP1 RPS21 ARPC5L EIF2S2 CARMIL1 TFAM TIMM50 GLO1 FDPS COX5A YBX1 SND1 FSCN1 SOD1 HNRNPA1 RPS9 GSN APOB CAPZB PRKRA RPSA C1QBP WDCP DBI RPL5 PRDX2 PSMB6 CFL1 SRI CLIP1 SLC25A13 PGM1 DDX6 KRT14 CP ABCF1 SLC25A3 ACOT7 EIF4E SNRPD1 TWF1 MYO1C H2BC12 XPO1 MAGEB2 SNX33 PTMA NIFK HSPA1B GNAI3 TES MRPL9 LAMP1 TARS1 ATP5F1A H1-3 SRP9 HNRNPU FXR2 COL6A1 LGALS1 LTF SBSN RPA3 SNRPD3 TOMM22 MYL9 CTNNA1 PPP1CB LMNB1 SLC25A6 KRT16 ARL8B AIMP1 RHOA TBL1XR1 RSL24D1 RPL13 GHITM DYNC1I2 CLINT1 BASP1 SNRPA1 FANCI WDR77 U2AF1 PDIA3 UPF1 ST13 BLMH SAR1A KRT78 PON1 GALNT2 SRP14 IMPDH2 SSBP1 SPTBN1 SERPINA1 MTX2 MYH9 KHSRP MT-ATP6 ILF2 IGF2BP3 IMPDH1 KRT3 EIF3F TAGLN2 ATP5PO ATAD3B KRT84 TRA2B SLC25A5 AP2B1 RPL27 BSG DYNC1H1 EFTUD2 MCM3 MYL6B SRSF1 SSB RPS13 PNP TKT ATP2A2 RAB5C MYL6 PDCD6 RAB14 DDX1 RCN1 ATP1A1 TPM3 MCM7 RRP1 TFRC SLC39A7 ARHGEF2 HSPA5 ACTB RPL13A FMR1 LRRC59 S100A10 SEPTIN2 SNU13 TGM3 WDR1 CHLSN DSC1 CPS1 MAGOHB MRPS7 PLEC RBM14 ARPC1B SERPINA3 XRCC1 KRT10 SUPT16H VPS35 ATXN2 PEBP1 S100A4 EXOSC6 POLR2H HACD3 TXNDC5 SF3A2 TFG
Column: mmc3.xlsx-PNMK20210015_2Sample_Merge_Prot-Symbol
Caption: IP-MS

Paper: PMC9931929
